Gene lists read by software from the paper's tables and supplementary files (Rummagene). Names were converted to human gene symbols, whatever the organism studied; row order is not kept.

Genes (25): ABCA13 ANPEP C12orf75 CAPNS2 CD36 CEACAM6 CHST3 COL4A4 CRTAC1 CYP1B1 DACH2 FABP3 GABBR2 GDPD2 IGF2 KL KRTAP5-8 KRTAP5-9 LCN2 MMP7 NPAP1 PKP1 RAET1E TNFRSF11B YES1
Column: 41598_2020_Article_76904.nxml--Gene
Caption: In an attempt to understand which individual genes of the MP-HGT1 defining **2**  Univariate and multivariate analyses of FABP3, CD36 and RAET1E association with TTP in NMIBC micropapillary variant cohortHRFABP3LowCD36RAET1E

Paper: PMC7675970
